Source: Rummagene, which extracts columns of genes from supplementary tables. Genes are given as human symbols even where the study used another organism, and not in the table's order.

Genes (413): IRAG2, TSSK4, B3GALT1, ZMAT3, DND1, WWTR1, APBB2, MST1R, ATP11B, EAF2, WDR12, CSF1, SPTSSB, CASTOR2, STK38L, ACP3, DNMT1, KLF7, TIPARP, NINJ2, TMTC1, ETV3, CHST2, HNMT, TULP4, IFIH1, TNPO2, H2AC20, SPIC, IPO4, AGMAT, LY9, C1QA, TXNIP, MUC1, GARRE1, VPS41, ST6GAL1, NRROS, CYP27A1, CREG1, TDRD7, EPB41L4A, RARRES1, CD8A, STAT2, RFK, CCDC50, HIBADH, ADAR, IFI16, ZC3HAV1L, PIM3, MX1, SSC5D, LIPI, CCT8, TBC1D4, CXADR, RECK, CHI3L2, SIPA1L2, FAM117B, ADGRF1, RACK1, ZNHIT6, SNX6, IFT57, HADH, FOXRED2, CELA2A, USP18, KYNU, ALPL, PON2, LEPROT, HOMER3, AMOTL2, NCEH1, SAMD3, RBFOX2, GNAT1, SORD, LIMK1, CEP43, CNOT9, SAMSN1, PAFAH2, FRMD6, CCDC149, CLEC2B, NCAPG2, CD48, IGF2BP2, HERC6, SULT6B1, ETV3L, NEU3, RETREG2, GAREM2, GRK6, SELENOP, GSTM2, ZDHHC14, DSP, NIPA2, SMIM14, CDK14, FCGR3A, SLC16A13, C1S, PLK3, TCP11L2, SAG, EPB41L5, MAP1LC3A, PABPC4, WDSUB1, CASP9, MXD4, SP110, MDH1B, EHD4, SERTAD4, TMIGD3, POLD2, ATG4D, GSE1, ATP13A4, TIFA, SYT16, CITED2, TYK2, RERE, CNN3, RAVER2, VPS26C, CPAMD8, IFT54, OTUD4, CTSS, DUSP14, GUCY2C, C1QC, SYNJ1, ZNF283, FGFR1OP2, PLCB1, DCLRE1B, MREG, MASTL, TMPRSS15, MAN2B1, ARSA, CROCC, FAM219A, CTLA4, JAM2, LAMTOR2, PARM1, HERC5, RAB7B, BZW2, NCSTN, ZBTB10, PTPN4, SUPT4H1, COBLL1, RTN4RL2, C1QB, PTPRJ, CYCS, HS6ST3, TWIST2, ANKUB1, MFNG, ETF1, ATP1A4, FAM76A, RIF1, TMEM140, HOMER1, THAP8, TRPC1, SLC24A1, NFKBID, ZC3H12A, PEX3, DYNC1LI2, MICALL1, MEX3A, TUBA1C, FRRS1, EPHX3, SCN9A, BACH1, ERMAP, NOTCH1, SCLY, TOX, BCAT1, TMEM184B, NUP210, TXLNB, ANTXR2, ALDH1B1, NECTIN3, FMC1, DES, SRFBP1, INTS2, RASA2, RBM11, HADHB, PARP14, OSGEPL1, MRPL32, PHTF2, CBR1, GLB1L, HHLA2, P2RY13, SULT1B1, PARP9, PAK5, TICAM1, UNC13B, SCP2, HACL2, TEAD1, DRAM2, TM7SF3, C21orf140, MYO1B, NOTCH2, SMAP2, RNFT1, NKAIN1, TNFAIP6, GNPDA1, NDNF, IER5L, TANC1, DPYD, CGAS, ARHGAP15, PHF11, GCH1, GFI1, USP25, DEXI, ETFB, HMOX1, CERS2, PNPLA6, NECAP2, MFSD12, ACOD1, ADRB2, C3AR1, FEM1C, PIAS1, CEPT1, TSSK6, CXCR4, MED12L, TNFAIP8, SDHB, MPST, ITGB5, TPX2, N4BP2, TMEM108, LIN54, RRAGD, IL1RAP, PHGDH, UBE2F, SDC3, S100B, SIAH2, SCHIP1, ZNF652, CCDC6, GSTZ1, SLC26A6, GTF2B, PLBD1, SFXN5, DENND5B, MET, NOD1, PPT1, MOV10, TCHHL1, ART3, VIM, ADORA2B, PPM1E, TMBIM6, CCR6, ECE2, SHBG, QTRT2, SMIM12, ATF4, SLC35F2, ETV5, STAT1, CCL20, SFI1, ACO1, CCDC163, OSBPL6, CTPS1, MAST1, CD163, ADIPOQ, TAPT1, GSTM1, TPGS1, CYP51A1, SPATA9, NAV3, KIF21A, SORL1, CALCRL, SH2D1B, ZNF296, TPT1, CD40, HDAC7, TENT4B, NAMPT, MEDAG, INHBB, HIVEP3, AURKA, TOR3A, ARAP3, LRRC8A, KIF5C, UGDH, PKP4, IKZF2, IRF5, GDAP2, SLAMF7, RAB42, PSMA2, PKLR, DNPEP, CLEC1A, ZBTB8A, DPYSL2, TPRG1, SHISA3, CPOX, CCNG2, CLEC4E, BIN1, OSTC, ESYT2, LRRC8D, LRRC31, ATG9B, SDCBP, ZNF784, RALGAPA2, SESN2, FAM111B, IFI6, DTX3L, MAB21L3, FBXO25, ADH5, MKNK1, RCL1, ZMIZ2, APOA4, NT5C, JADE2, RETN, SCFD2, NOSTRIN, PCCB, PTK2, SRRM1, AKR7A2, EPB41, DAPK3, CYSTM1, MX2, HSPA2, ALDH9A1, RHEB, PARP11, CNTD1, BTBD2, SP140, GRINA, SOD1, PNRC2, AGO4, ITM2C, CD80, PLCL2, LNPK, RASAL2, SLAMF1, SLC41A2, SLC16A14, SGIP1
Column: 12864_2021_7643_MOESM3_ESM.xlsx-2_48_hpi_gene_pair_correlats-Gene_symbol_1

Genes (529): PLPP3, MKNK2, MIA, ERBB4, CXCL8, CDKN1A, PDE12, ZNF395, GCDH, MSH2, DSTN, ST6GALNAC6, FOSB, NRROS, TMBIM6, SMIM14, ZNF770, ZNHIT6, SESN2, CCL4, KLHL25, ZFYVE26, BACE2, SLC35D1, RNF19A, CARD6, MMP13, ZNF784, AZI2, CDH17, NHEJ1, TRAIP, RGCC, OTUB2, CREG1, COPZ2, STAM, ARSA, BAIAP2, PTPN11, MEDAG, ANP32E, TIFA, HPS3, IFI16, DYNLT3, ZNF688, TLE3, TTC19, MOV10, CXCL9, ETFB, SNAPIN, ZMYM6, HEXB, TACC2, NRXN2, ZNF839, SEC11C, SP140, ZBTB48, CCBE1, PLA2G4F, LAP3, CXCL2, RAPGEF3, PARM1, BCL3, ITGB6, AIFM2, CCNG2, DAB2IP, PSEN2, SMURF1, CNOT9, CTSH, FEM1C, NHS, ZNF532, PLAG1, TNPO2, SRSF5, SLC2A10, NCSTN, BBS10, NLRP3, PSTPIP2, LPAR3, BCAT2, GDNF, SPAST, PIM3, CMC4, RNF149, LIF, MTCH1, UQCC5, CHCHD7, PPT1, DHRS7, DBP, DYNC2H1, DYNC1I1, GABRB2, NIBAN1, CPM, SETD9, TYK2, TCP11, LAMB3, THBS3, KCTD21, FHOD3, CCKAR, DYNC1LI2, FBXO7, CAMSAP3, SLC4A8, ESYT1, CASTOR2, MUC1, FURIN, DBN1, DNAJC21, TRMT61B, ACKR3, NT5C, SLC16A1, SREBF2, KLF8, CIMIP2B, GIPC3, LRRK2, PPM1E, CARD14, VIM, BTBD2, SARS2, BLM, BCAM, PSMA2, NOCT, GLRA3, ANTXR2, MRPL16, EGFR, CAMK2D, MGME1, KRTCAP3, GRAMD1C, CNP, ATG10, KIAA0825, ACSL6, CASP1, APBB3, HPS5, PNPLA2, CYP27A1, TOR1B, RPP21, FRMD5, DNAJC18, CSTF2T, LMTK3, ODAD4, ANPEP, ENPP1, PSMB8, CTSA, ARID3B, KLHDC1, LIPA, ADRB2, SUPT4H1, COL4A6, CLEC4E, HERC5, MAN2B1, AGBL2, OSBPL3, DDB2, SERP1, HERC6, THAP8, GRK6, CSF2RA, CGAS, SLC2A9, IFITM3, H2BC5, UTP3, CXCL10, TXNRD1, SEC23A, KLF16, ESYT2, PTPN13, TDG, LEPROT, CD82, SAMTOR, HMOX1, STAC3, SULT6B1, C3AR1, AKR7A2, SAT1, DPYSL2, COL15A1, DSP, CD40, SAMD1, NAMPT, TRADD, SCFD2, ACTN4, GTPBP1, ASNS, PTMS, PAPLN, EGFL8, CLEC7A, CKAP2L, TFCP2, CALU, KIF22, RPL15, CDH3, DRAM2, ZNRF2, INKA1, DNMT1, ADSS1, SLC37A3, TRAFD1, CASKIN2, TMEM129, ARL8A, F5, GAB3, SIGLEC10, SLC9A3, CD48, SFXN5, TNNI3K, SAMD4B, PLOD3, MAD2L2, FAM161A, ITIH4, CD59, PUM3, GDF1, SMC3, GLB1L, GSTM1, BZW2, LRRN4CL, PRELID3A, ARHGAP15, LVRN, NANS, TTYH2, SCP2, CD80, EFCAB9, P3H4, VSTM2L, MMP12, NEIL3, CDKL3, INF2, APEH, CCDC85B, RNF24, TRDMT1, FAM111B, ADRM1, NCLN, TMC7, SLC29A2, GLCCI1, GDPD1, NEUROD4, POU2AF1, AGRN, NXPE2, VAT1L, SARAF, SUFU, TRIM56, ICAM1, P4HA2, SREBF1, SLC26A6, NRBP2, LTF, PTBP1, DAAM1, FIGNL2, RAC2, SLC35F2, TNFRSF1B, SELL, SLC4A4, FKBP9, ATRAID, ASL, RTN4RL2, BYSL, SFMBT2, TM7SF3, PTPN4, TSSK6, RBM26, PDLIM7, RCL1, NEURL1B, IL36A, GDA, ARID3A, ADGRF5, CXCL5, MCOLN2, H3C8, MYADM, FCGR3A, LRP3, KTN1, SBK1, BHLHE40, RGS10, CPT1B, SYPL2, SLC1A3, CNPY4, HIPK4, DUS4L, STK38L, STAT2, MORF4L2, CHST13, AHCY, EPB41L3, CDKN1B, KNTC1, ZNF285, KLHL1, RNASE13, EPHX3, SCLY, TUBA1C, CDCP1, NDRG3, RGL1, TCP11L2, MALT1, BLVRB, AURKB, TRIM21, PRKG2, PIGB, CKAP4, GDAP2, GTF2B, MIMS2, SYNE3, USO1, LRRC8A, SAMD4A, VBP1, TMEM140, TMEM231, FAR2, RECQL5, PCDH7, KYNU, SGIP1, CHI3L2, FN3K, IGFBP7, CTPS1, NR3C2, ABCC1, C2CD2, LYPLAL1, DAPK3, MTUS2, NIPA2, RASA3, FAR1, NFKBID, RFNG, TNR, PKLR, BAG1, RIGI, ARHGAP22, NAP1L5, HACD2, SGPL1, ATP10D, IL1A, MCTP2, ZBTB42, PGLYRP2, ELOVL6, TCOF1, ARHGAP12, VDAC3, ETV3, ATP13A4, NAV3, ZDHHC17, MTG1, SLC38A1, NOD1, TPM4, RALGAPA2, GCAT, ENTHD1, MFSD2B, SUPT20H, NKAIN2, SLC8B1, MAOA, PLAT, GAREM2, TST, MFSD12, RPL27, MST1R, IL17B, NKTR, COQ10B, MXD4, CCL24, LRRC8D, LIMK1, ACP5, CELSR1, SPRY4, TNFAIP8, SGSM1, TRAF3, C1R, LRRC46, RBSN, USP18, ACO1, CAD, TNFRSF6B, AURKA, IRAG2, TMTC3, OSTC, EPDR1, MRPL33, SIAE, THBD, AGBL1, HAVCR2, SLC22A17, ARAP3, PGA5, MOB3A, GXYLT2, TCIRG1, WDR91, MSTO1, NME4, KASH5, CBX1, AP3S1, IL1RAP, RSAD2, ATG4D, DPYD, MAST1, HADH, CEP170B, RNF41, F8A1, CELF4, NDEL1, AP4M1, DRAP1, CALCRL, B3GALT4, MTHFR, TEAD1, AHSP, MAT2B, PCDH12, ENTPD1, PTDSS2, IL7R, ANXA6, ELL, ALDH6A1, NF1, TIMD4, ZAR1, CCDC149, TNS2, PHF11, STK17A, CTNNB1, TNFSF15, APLP1, FBXL14, TOR3A, STAT1, ATXN10, CXCR4, SLC25A22, KCNC1, SP110, CXXC5, GNB1L, SLC22A23, TPT1, RUFY3, ANGPTL1, BIRC5, TAPT1, FAM117B, FOXRED2
Column: 12864_2021_7643_MOESM3_ESM.xlsx-2_48_hpi_gene_pair_correlats-Gene_symbol_2

Genes (380): PLEKHA4, MCEMP1, CLCC1, RNF122, ACTG1, TMEM181, BAIAP2L1, ZDHHC18, LIG3, MPV17, CCL5, TRIM38, PIK3R5, FASTKD2, CYP4F2, TFAP2C, DCAF10, MFNG, LAT, MAN1C1, PRG4, SEMA3F, BEAN1, ZC3H10, PPP1R15A, SH2D4A, CRKL, TRAM2, ARTN, TUBB, ZBTB10, KCNJ15, RGS20, NME4, SLC26A6, SKA1, MICALL1, WWC3, RNF41, TPCN2, MAPK7, BCL2L1, TENT2, CMKLR1, NPHP4, FTCDNL1, TGIF1, GPR18, SYCP3, SERPINC1, NAV3, KLHL24, CEPT1, RNF141, DVL1, RHBDF2, AIF1, FMNL3, RSAD2, SIDT1, ASGR1, DCBLD1, MMUT, MOG, HERC6, SH3BP5, PLCB3, DRC11, CA4, SLC20A1, CCDC146, VLDLR, CDADC1, PRADC1, IGSF3, MANSC1, ARSH, SMTN, SHMT1, CASP7, FDX1, CTNNBIP1, ADCY3, H2AC20, ITGB1, SCARB2, RPS24, AGPAT4, GGH, ADAR, NCR3, EXD1, PRELID3B, HSD17B12, F3, TBC1D22B, TMEM158, HPDL, CYSTM1, RHOH, METTL1, TACR1, IRF7, SLC39A14, PCP4L1, S100A3, RPL17, ITGA5, VMA22, GDI1, TSLIG1, PHLDA1, SLC20A2, RIPPLY3, SUSD6, ITGB3, PELI2, CMTR1, NLK, UNC50, ARHGEF2, LRRC8A, TSPAN16, CA2, SURF6, STMN1, MS4A8, PCED1B, C2CD2L, EEF1B2, ESRRA, SLC41A1, EEF1AKMT2, CACYBP, VIL1, XBP1, SDS, ADIPOR1, NOP9, FBXO25, GK, SAMD4B, POU4F1, HAVCR2, CMAS, VCL, FMNL1, TDRD9, CCNT2, SPRED3, ABCA7, BOK, RND1, RBL1, DESI1, PDE2A, RHOBTB1, CLDND1, KHK, CAMK1, FAM3B, CEMIP2, AKAP7, GRAMD1C, SUFU, BACE2, DMC1, LIPG, GNAL, NLRP12, WDR1, SETMAR, SDCCAG8, SMURF1, EIF1AX, NPM3, SLAMF1, ZBTB47, SUSD3, SH2D1B, IL6ST, RPLP1, PNPT1, ALOX5, TANGO6, PAOX, SRXN1, SEC63, RPL9, CDCP1, MREG, PIEZO1, SMIM33, HYOU1, CNN3, RBM28, TIAM2, ACOXL, SLC2A6, N4BP2L1, KTN1, FRMPD4, TRIM34, STAT2, FBXO30, ACAP3, LTV1, ARHGEF1, MYC, PTRH2, NUCB1, ITSN1, RNASE13, PHLDA3, HSPA6, RPS4X, RBCK1, ZNFX1, PRDM8, NRROS, SLC7A11, RAG2, TNXB, CCIN, ISL2, CILK1, SH3BP4, PHRF1, GALNT6, NAGK, EHF, DNALI1, TNFAIP3, MAP3K20, TNIP1, PABPC5, TRIM36, IGF1R, CAMKK1, SLC29A3, ZMYM3, RABGGTA, NCKAP1L, GGT1, MCRIP2, TNF, RHEBL1, WDR11, GCC1, ABAT, NXPE3, RPL39, SELE, PDLIM5, IBSP, GPSM2, PSMF1, IL12B, CCL3, SERTAD1, GSDME, RASGEF1A, PLXDC2, ADA, GALT, QSOX2, RFX2, GOLGA2, FCAR, ATF3, HHAT, DNAJC1, FKBP5, SCHIP1, SCP2, NET1, ETV5, C4BPA, ATP2A2, AKAP6, CCDC112, JAM2, DRD4, SYMPK, SAA2, SEC23B, CDC42SE2, PSTPIP2, BMP1, CELF1, DNAJC24, ACAT2, TPT1, CENPS, KCTD5, FDPS, RPS17, SCLY, TRPS1, RND2, NDRG1, NT5DC3, INKA1, TOX, RNASE6, HDAC6, RETN, RYBP, CHST1, PHYHD1, SGK1, GJB2, CCR6, ARMC2, ARMCX2, CALU, SESN1, MEX3A, DNPEP, LIPT1, CTNND1, CASQ1, DEFB115, RGS17, CCL20, DENND5A, RNF216, AMH, EPHA2, KIF5C, ATP23, WDR19, ENPP6, DENND4C, GCDH, TNFSF14, BATF, ACSL6, DHX34, SLC39A10, TXNDC17, MLKL, FNDC4, FOSL1, HGSNAT, FLT1, TSPAN18, SPIC, DOCK6, TRIAP1, PPFIBP1, GGCT, SLC2A1, THRB, POLR3D, TBC1D12, ZSWIM4, APEH, MAP3K12, PLAAT3, COMMD10, TP53INP2, NFKBIZ, MICAL2, TNFRSF6B, CETN3, NFIA, DNM2, AVIL, A4GALT, IL1R2, NFE2L1, GZF1, SLC2A3, WDR77, IRAK2, ACOD1, TET1, KDM1B, EDA
Column: 12864_2021_7643_MOESM3_ESM.xlsx-5_24_hpi_CON_input_gene_set-Gene_symbol

Genes (352): LY9, H2BC5, ANP32E, CREG1, CLEC7A, TRAF3, LPAR3, SORD, CKAP4, WWTR1, SP110, MST1R, NCLN, KLHL1, FCGR3A, LRP3, SLAMF7, HHLA2, CEPT1, CXCL8, ATRAID, CSF1, SLC4A8, CALU, SLC16A10, CKAP2L, CIMIP2B, MIMS2, IL36A, PAPLN, CASTOR2, DNPEP, UTP3, FAR2, CASP9, MX2, CNPY4, ITGB5, ARHGAP15, HPS3, CCT8, ZNHIT6, SPTSSB, NKAIN1, TRAIP, ACTN4, TCP11L2, GDAP2, MOB3A, SLC35F2, ANO9, SLC26A6, CAMK2D, SLC37A4, SGIP1, KLHL25, IFIH1, TST, MAD2L2, CPAMD8, AHSP, MAN2B1, C3AR1, RIGI, PABPC4, SUFU, PSEN2, PLAT, PARM1, BTBD2, IFI6, CALCRL, GNPDA1, MICALL1, LAMB3, NRROS, NIBAN1, TM7SF3, ALDH6A1, CYP27A1, VBP1, AURKA, BCAT2, BACE2, TYK2, BCAM, CD163, ARHGAP22, ATP11B, ST6GALNAC6, AZI2, SGPL1, TACC2, NT5C, FAR1, SLC22A23, DAPK3, SAMSN1, ACKR3, ADRB2, CDK14, PTDSS2, RCL1, BZW2, PTMS, DIRAS2, DAAM1, OSGEPL1, SIAE, MFSD2B, DYNC1LI2, NOSTRIN, DPYD, GAREM2, UNC13B, WDR91, MIA, ZFYVE26, VPS26C, GLCCI1, TXNRD1, ADH5, C1QB, SAMD4B, FN3K, LIPA, CERS2, MMP12, SCP2, OSBPL3, CTSS, RGL1, RARRES1, COL4A6, ADAR, ZNF285, SNAPIN, IFT57, WDSUB1, ZNF839, HAVCR2, IL1RAP, FADS6, NAV3, THAP8, FRMD6, PIM3, ARID3B, HIBADH, SDC3, HIVEP3, ABCC6, SREBF1, C1QC, SMAP2, ADSS1, ZNF283, NANS, PUM3, ITGB6, GNB1L, ANTXR2, SRFBP1, CASP1, RFNG, TMC7, TPRG1, TOR3A, ACSL6, DHRS7, AP3S1, GTPBP1, ITM2C, IL1A, SPIC, NAMPT, CHCHD7, DAB2IP, PSD, COL15A1, LRRC8A, CLEC4E, RAPGEF3, DSP, AGBL2, MOV10, HERC6, F5, KNTC1, SP140, SULT6B1, ENPP1, N4BP2, RBM11, RGS10, NEURL1B, RASA3, CPM, CTPS1, TCIRG1, F8A1, GDNF, THBD, SULT1B1, KYNU, PKLR, TNPO2, ADORA2B, ESYT2, TIMD4, NDNF, LAP3, SYPL2, NOD1, POLD2, RETREG2, NF1, TTC19, SGSM1, TRMT61B, TNS2, PSMB8, MORF4L2, ARHGAP12, ZBTB48, CXCR4, SLC8B1, SPRY4, RASA2, GSTM1, CARD6, CAD, RNF149, STAM, MAOA, MTHFR, FOXRED2, NCSTN, SLC24A1, ATP13A4, LMTK3, SYNJ1, P4HA2, TEAD1, DCLRE1B, ETFB, MX1, TDRD7, NKAIN2, GLB1L, BAG1, CBX1, USP18, ADIPOQ, RNFT1, OSBPL6, TUBA1C, DRAM2, OSTC, IFI16, ACO1, SAMTOR, LVRN, RGCC, ZNRF2, GSTM2, PCCB, HACD2, THBS3, CCL4, MMP13, INTS2, DDB2, HDAC7, C1QA, AKR7A2, RNF24, AGBL1, CD48, ADRM1, MET, IRAG2, FEM1C, NRXN2, RBFOX2, PLPP3, PHOSPHO1, CD59, HADH, GRAMD1C, SUPT4H1, RAB42, FURIN, TPM4, MRPL16, RRAGD, MAT2B, MPST, ZC3H12A, CNOT9, NDRG3, P3H4, PNRC2, DSTN, CCL20, KLF8, C1R, PHGDH, LEPROT, CEP170B, GDF1, SLC22A17, KLHDC1, CXCL5, ATG4D, MFSD12, DTX3L, VPS41, PIGB, ALDH9A1, MYO1B, VDAC3, LNPK, NECTIN3, PARP9, SCFD2, CXCL2, SPAST, CXCL9, NFKBID, APEH, FAM76A, INF2, FAM111B, HMOX1, CHI3L2, SIAH2, S100B, NRBP2, TPX2, CMC4, DYNC2H1, ARAP3, ATP10D, LIN54, ECE2, SLC2A10, TMBIM1, TOR1B, LAMTOR2, CCDC50, MRPL33
Column: 12864_2021_7643_MOESM3_ESM.xlsx-6_48_hpi_CON_input_gene_set-Gene_symbol

Genes (20): ACOXL, VWF, CEP128, COL23A1, PTPRG, KBTBD3, POLR1F, GNG11, LIG3, TCIRG1, CILK1, DNAJC12, COL27A1, ELOVL6, CALU, KCNJ15, ANKRD66, SNAPC4, PARVA, CHD9
Column: 12864_2021_7643_MOESM7_ESM.xlsx-1_CHA_GWAS_SNP_results-Gene_symbol
Caption: sets are summarised graphically in Fig. 5 and detailed in Additional files 6 and **7**  Additional file 7. GWAS prioritised SNP results for Charolais (CHA), Limousin (LIM) and Holstein-Friesian (HOF)

Genes (13): CPED1, NIBAN1, CDK14, PCDH7, MEIS2, UBXN2A, DSP, SP110, TBC1D9, CKAP4, ATP8A2, DENND3, CREG1
Column: 12864_2021_7643_MOESM7_ESM.xlsx-2_LIM_GWAS_SNP_results-Gene_symbol
Caption: sets are summarised graphically in Fig. 5 and detailed in Additional files 6 and **7**  Additional file 7. GWAS prioritised SNP results for Charolais (CHA), Limousin (LIM) and Holstein-Friesian (HOF)

Genes (43): RNF19A, ATP2B2, ITGB3, PLAC8, TNXB, ZBTB10, TUBB, MOG, C2, RNF122, ANTXR2, TRIM5, SUFU, PRDM8, HSPA1A, IER3, CILK1, NEU1, RNF141, HHAT, LTV1, KPNA3, MMUT, SAPCD1, IL17A, RHOBTB1, IL17F, SFN, ADIPOR1, TRIM34, ZDHHC18, HPSE, TRAM2, TNF, AIF1, AMPD3, MAN1C1, AKAP6, BAIAP2L1, IGF1R, STK3, LIN54, TET1
Column: 12864_2021_7643_MOESM7_ESM.xlsx-3_HOFR_GWAS_SNP_results-Gene_symbol
Caption: sets are summarised graphically in Fig. 5 and detailed in Additional files 6 and **7**  Additional file 7. GWAS prioritised SNP results for Charolais (CHA), Limousin (LIM) and Holstein-Friesian (HOF)

Paper: PMC8117616 (part 3 of 3)
